Paper: PMC9322365
Gene lists read by software from the paper's tables and supplementary files (Rummagene). Names were converted to human gene symbols, whatever the organism studied; row order is not kept.

Column: curroncol-29-00372.nxml--Over-Expressed
Caption: whereas CLCA2, CALML3, PKP1, GPR87, and SPRR2A were the most downregulated genes in ADC (**Table 3**)  Top 15 DEGs in ADC versus SCC in the Mexican-Mestizo CC datasetGeneCLCA2CALML3PKP1GPR87TP63SPRR2ASPRR1BSERPINB3ZNF750SERPINB4S100A9BTBD11KRT6C
Genes (13): SLC39A5, CCL15, TM4SF4, SLC17A4, TAAR1, ANKRD40CL, REG1A, CDH17, REG1B, FABP1, MGAM2, MUC17, REG4

Column: curroncol-29-00372.nxml--Unnamed_2
Genes (13): S100A9, KRT6C, CALML3, ABTB3, ZNF750, PKP1, GPR87, SPRR2A, SERPINB3, TP63, SPRR1B, SERPINB4, CLCA2

Column: curroncol-29-00372.nxml--Overexpressed
Genes (12): MUC13, MGAM2, CLRN3, EPS8L3, TM4SF5, HNF4A, TSPAN8, ARSL, PROM1, SPINK1, HGD, USH1C
